Paper: PMC5014907
Gene lists read by software from the paper's tables and supplementary files (Rummagene). Names were converted to human gene symbols, whatever the organism studied; row order is not kept.

Column: main.nxml--Unnamed_11
Caption: 5 × 10−8 have been identified and these are summarized in Fig. 1 and **Table 2**  Risk loci associated with PBC identified by high-throughput genetic studiesMMEL1IL12RB2DENND1BIL1R1, IL1RL2STAT4, STAT1CCL20PLCL2CD80IL12ADGKQNFKB1IL7RC5orf30IL12BHLA regionTNFAIP3, OLIG3ELMO1IRF5RPS6KA4CXCR5, DDX6POU2AF1TNFRSF1A,LTBRSH2B3TNFSF11RAD51BTNFAIP2SOCS1, CLEC16AIRF8ORMDL3, IKZF3MAPTTYK2SPIBSYNGR1
Genes (25): CCL20, CD80, DENND1B, DGKQ, ELMO1, IL12A, IL12B, IL12RB2, IL7R, IRF5, IRF8, MACIR, MAPT, MMEL1, NFKB1, PLCL2, POU2AF1, RAD51B, RPS6KA4, SH2B3, SPIB, SYNGR1, TNFAIP2, TNFSF11, TYK2
